Paper: PMC11702715
Source: Rummagene, which extracts columns of genes from supplementary tables. Genes are given as human symbols even where the study used another organism, and not in the table's order.

Column: media-1.pdf-5-naïve-like
Genes (5): TCF7, SELL, LEF1, CCR7, IL7R

Column: media-1.pdf-5-activation_memory
Genes (5): CXCR4, GZMK, IL7R, TIGIT, CD69

Column: media-1.pdf-5-NK-like
Genes (7): FCGR3A, PRF1, KLRD1, GZMB, NKG7, KLRF1, KIR3DL1

Column: media-1.pdf-6-Naïve-like
Genes (6): TCF7, LEF1, LTB, BACH2, CCR7, IL7R

Column: media-1.pdf-6-Tem
Genes (6): CCL4, XCL1, XCL2, CD69, GZMK, CCL5

Column: media-1.pdf-6-NKL_TEMRA
Genes (10): KLRF1, ZNF683, NKG7, CD226, KLRD1, GNLY, S1PR5, PRF1, GZMB, ZEB2

Column: media-1.pdf-9-Naïve-Like
Genes (49): CAMK4, BCL2, SATB1, LEPROTL1, RCAN3, DGKA, SELL, OXNAD1, TMEM123, VIM, IL7R, LTB, NELL2, PCED1B, CD55, PIM2, LEF1, EIF3E, TRABD2A, CD69, SPINT2, SOCS3, NOSIP, PIK3IP1, NFKBIZ, FLT3LG, ABLIM1, SARAF, TXK, EIF3L, PABPC1, FOXP1, EEF1B2, MYC, INPP4B, SESN3, EEF1A1, TPT1, NPM1, SERINC5, PASK, CCR7, PLP2, FHIT, PIM1, SNX9, TCF7, LDHB, TNFSF8

Column: media-1.pdf-9-Tem
Genes (41): EML4, NR4A2, CD74, IFNGR1, TNFAIP3, ZNF331, DUSP1, TSPYL2, JUNB, CXCR4, MCL1, PPP2R5C, FOS, CD27, GABARAPL1, PIK3R1, CSRNP1, PTGER4, PPP1R15A, DNAJB1, RHOH, SPOCK2, PDE4B, GZMK, MAP3K8, DUSP2, ISG20, BTG1, PMAIP1, KLRB1, RGS1, ARL4C, ZFP36, FYN, CREM, COTL1, RSL24D1, SLC2A3, ZFP36L2, IDI1, JUN

Column: media-1.pdf-9-TTCRC4
Genes (31): LAG3, FCGR3A, CD6, PPP1R18, KLF3, CD5, CLDND1, SPON2, CCL5, CMC1, PTMS, MARCKSL1, S100A10, H2AZ1, TIGIT, PRSS23, UCP2, ADGRG1, RNF19A, ZNF683, PRF1, PDE4D, ALOX5AP, ITGB1, EFHD2, YBX3, GNLY, PLEK, FGFBP2, HOPX, FDFT1

Column: media-1.pdf-9-ISG
Genes (42): LYST, CD28, MX1, TRIM22, ISG15, EPSTI1, BST2, SAT1, CHMP5, GBP1, PPM1K, CARD16, SUB1, XAF1, SAMD9L, SAMD9, IFI35, EIF2AK2, IRF7, IFI6, IFITM1, MX2, OAS2, JAK2, ZBP1, STAT1, TAP1, HSH2D, PARP9, LY6E, OAS1, UBE2L6, PLSCR1, TYMP, IFIT3, OASL, SLFN5, OAS3, LDHA, CD38, LGALS9, GBP4

Column: media-1.pdf-9-Tmem_prolif
Genes (42): ANXA5, S1PR4, CD81, CDCA7, TUBB, HMOX1, HLA-DQB1, MCM5, NUDT21, ANP32E, STMN1, SLBP, NASP, TUBA1B, MCM7, CNN2, HMGN2, HLA-DRA, ANP32B, SAE1, MCM3, UQCRC1, SIRPG, COX5A, RAD21, HMGB2, DUT, SMC3, ACTG1, CACYBP, DENND2D, FABP5, CXCR3, TFDP1, PCNA, HLA-DMA, CARHSP1, H2AZ2, TOX, MKI67, PRDX3, GAPDH

Column: media-1.pdf-9-NKL_Temra
Genes (36): NKG7, ANXA1, RAP1B, CD3G, HLA-DRB5, LPCAT1, ABI3, CALR, FCRL6, C12orf75, GZMH, ARPC5L, CCL4, ADRB2, CST7, GSTP1, FGR, S1PR5, HLA-DPB1, C1orf21, KLRD1, CLIC3, HLA-DRB1, EMP3, YWHAQ, GZMB, DSTN, BATF, TTC38, FLNA, S100A4, APOBEC3G, PTPN18, DIP2A, SYNGR1, ZEB2

Column: media-1.pdf-9-exhaustion; media-1.pdf-10-Exhaustion
Genes (7): BTLA, PDCD1, LAG3, CD160, HAVCR2, ENTPD1, CTLA4

Column: media-1.pdf-10-Naïve-like
Genes (6): TCF7, CCR7, LEF1, LTB, IL7R, SELL

Column: media-1.pdf-10-Tem
Genes (7): GZMK, IFNG, CD69, CCL2, XCL2, CCL5, XCL1

Column: media-1.pdf-10-NKL_Temra
Genes (15): FCRL6, KLRD1, KIR2DL4, KLRG1, KLRC2, NCAM1, KLRC1, S1PR5, ZEB2, PRF1, B3GAT1, KLRB1, GNLY, ADGRG1, NKG7
